Paper: PMC12283721
Gene lists read by software from the paper's tables and supplementary files (Rummagene). Names were converted to human gene symbols, whatever the organism studied; row order is not kept.

Column: SupplementaryFile1.pdf-1-Marker
Genes (11): B3GAT1, CCR4, CCR6, CCR7, CD14, CD19, CD4, CD8A, CXCR3, CXCR5, NCAM1
